Paper: PMC10617922
Source: Rummagene, which extracts columns of genes from supplementary tables. Genes are given as human symbols even where the study used another organism, and not in the table's order.

Column: cm9-136-2576-s001.docx-1-Gene
Caption: Supplemental Digital Content
Genes (11): CDH1, CDH2, FKBP5, FLNA, FSCN1, GAPDH, HAND2, PAEP, PGR, SRARP, WNT7A
